Source: Rummagene, which extracts columns of genes from supplementary tables. Genes are given as human symbols even where the study used another organism, and not in the table's order.

Genes (120): ABO, ACTG1, AK2, ALG11, ANP32D, AP3S1, ARSD, ATP5MGL, BCLAF1, BOD1L2, C1D, CALD1, CAPN8, CD177, CDC27, CEACAM6, CEACAM7, CEP170, CFL1, CKB, CLDN7, CPNE1, CS, CSNK2A3, CST1, CTBP2, CYBRD1, DHX29, DSG2, DSP, DUSP22, EBP, EPCAM, ESRRA, FABP2, FAHD1, FTL, GBP3, GPRIN2, GTF3A, GTPBP2, H2AZ2, HBB, HLA-DQB2, HLA-DRB5, HLA-G, HNRNPCL1, HSP90AA1, HSPD1, IFITM2, IFITM3, IGSF3, IL32, KHNYN, KIF4B, KMT5A, LDHA, LEFTY1, MAP2K3, MRPL14, MS4A12, MYO5B, NACA2, NCOR1, NDE1, NDN, NDUFV2, NEU4, NPIPB5, NQO1, NT5C3A, PABPC1, PABPC3, PAPOLB, PCMTD1, PDE4DIP, PEG10, PEG3, PHGR1, PLA2G2A, POLR1D, POM121, POTEF, PRIM2, PRSS1, PRSS3, PTTG2, PYY, RBMX, RBMXL1, RCN1, RETSAT, RPL13, RPL3, RPL9, RPS14, RPS16, SACK1D, SEC22B, SERPINA1, SERPINB5, SKA3, SLC16A9, SLC25A43, SLC25A5, SLC2A3, TAPBPL, TCEAL3, TMEM14B, TOB1, TP53, TPSB2, TPSD1, TSPAN13, TUBA1B, TUBB4B, UBC, UBE2NL, VCF2, ZNF331
Column: Table_1.XLSX-Table_S2-Table_S2_Genes_with_recurrent_ASE_events_in_tumor_and_normal_samples
Caption: ASE gene with differential expressed genes (DEG) between tumor and normal samples (Supplementary Table **S9**)  Gene expression of somatic ASE genes in tumor and normal samples  Click here for additional data file

Genes (26): ACSF3, AHNAK, BCLAF1, CDC27, CES1, EPPK1, FCGBP, GPRIN2, HLA-A, HLA-B, HLA-C, HLA-DRA, HLA-G, IGSF3, MAP2K3, MUC12, MUC20, MUC4, NBPF1, PABPC1, PABPC3, PCMTD1, PDE4DIP, PRSS1, PRSS3, TPSD1
Column: Table_1.XLSX-Table_S3-Unnamed_4

Genes (19): BCLAF1, CDC27, CES1, DNAJA1, FAT1, FCGBP, GBP1, GPRIN2, HLA-A, MAP2K3, MKI67, MUC2, PABPC1, PABPC3, PCMTD1, PDE4DIP, PRSS3, PTBP1, TNC
Column: Table_1.XLSX-Table_S4-Unnamed_4

Genes (59): ACSF3, AHNAK, APOBR, BCLAF1, CD58, CDC27, CEACAM5, CEACAM6, CEACAM7, CES1, CLN3, DNAJA1, EPPK1, FAT1, FCGBP, FUT2, GBP1, GPRIN2, HLA-A, HLA-B, HLA-C, HLA-DQA1, HLA-DQA2, HLA-DQB1, HLA-DQB2, HLA-DRA, HLA-DRB1, HLA-G, IFITM2, IFITM3, IGSF3, KYAT3, MAP2K3, MICA, MKI67, MUC12, MUC2, MUC20, MUC4, NBPF1, PABPC1, PABPC3, PCMTD1, PDE4DIP, PRSS1, PRSS3, PTBP1, RASIP1, RBMXL1, RPL7A, SLC25A5, SURF1, SURF2, SURF6, TNC, TPSAB1, TPSD1, TPSG1, VCF2
Column: Table_1.XLSX-Table_S5-Table_S5_Expression_for_genes_in_hotspots_region

Genes (21): BCLAF1, CDC27, CEACAM5, CEACAM6, CEACAM7, CES1, FCGBP, GPRIN2, HLA-A, HLA-B, HLA-C, IGSF3, MAP2K3, MUC20, MUC4, PABPC1, PABPC3, PCMTD1, PDE4DIP, PRSS3, TPSD1
Column: Table_1.XLSX-Table_S6-Table_S6_Differences_in_allele_ratios_between_tumor_and_normal_tissues

Genes (2015): A2M, AACS, AADAC, AAMP, AATF, ABHD17C, ABHD2, ABHD5, ABL1, ABO, ABRAXAS2, ABT1, ABTB2, ACACA, ACKR1, ACKR3, ACP5, ACTA1, ACTA2, ACTMAP, ACTN4, ACTR1B, ADAM15, ADAM9, ADAMTS1, ADAMTS4, ADAR, ADAT1, ADCK2, ADCY3, ADD3, ADGRF5, ADGRL2, ADI1, ADIPOQ, ADNP, ADORA2A, ADRM1, AEBP1, AFF1, AFF4, AGGF1, AGRN, AGTR1, AHCTF1, AHNAK, AHNAK2, AIMP2, AIP, AKAP1, AKAP12, AKAP13, AKAP8, ALDH16A1, ALDH1B1, ALDH3A2, ALDH5A1, ALDOB, ALOX5, ALPG, ALS2CL, AMBRA1, AMD1, AMOTL1, ANGPTL2, ANKMY2, ANKRD11, ANKRD12, ANKRD17, ANKS1A, ANKS4B, ANKS6, ANKZF1, ANO9, ANP32E, AOC3, AP1M2, AP1S1, AP2A1, AP3D1, AP4B1, AP5B1, AP5M1, APC, APCDD1, APEX1, APLP2, APMAP, APOB, APOBR, APOE, APP, APRT, ARAP2, ARF1, ARHGAP11A, ARHGAP17, ARHGAP21, ARHGAP31, ARHGAP32, ARHGAP4, ARHGAP44, ARHGAP45, ARHGAP5, ARHGEF10L, ARHGEF12, ARHGEF2, ARHGEF25, ARHGEF4, ARID1A, ARID1B, ARID2, ARID4A, ARIH2, ARL1, ARL14EP, ARL4C, ARL6IP1, ARMC5, ARMCX1, ARMCX6, ARPC1B, ASB6, ASPM, ASPN, ASRGL1, ASXL1, ATAD3A, ATF6B, ATG14, ATG16L1, ATG9A, ATP10B, ATP13A1, ATP13A3, ATP1A1, ATP2A2, ATP2B1, ATP2C2, ATP5F1C, ATP5IF1, ATP5MGL, ATP6V0D1, ATP6V1B2, ATP8B1, ATXN10, ATXN2L, AUNIP, AUP1, AURKAIP1, AUTS2, AVPI1, AXIN2, AXL, B2M, B3GNT2, B4GALT2, B4GALT4, BACH1, BAG1, BAG4, BAG5, BAG6, BASP1, BAZ2A, BBC3, BBS12, BBX, BCCIP, BCKDK, BCL2L15, BCL3, BCL6B, BCL7C, BCLAF1, BCOR, BDH1, BDNF, BDP1, BECN1, BFAR, BGN, BHLHE40, BIN1, BIRC2, BIRC6, BIVM-ERCC5, BLOC1S2, BLTP2, BMP2K, BMPER, BOD1L1, BPGM, BRD1, BRD10, BRD8, BRMS1, BRPF3, BTBD3, BTBD7, BTN2A1, BUB1, BUD23, C12orf57, C15orf61, C17orf58, C1QA, C1QB, C1QC, C1QTNF1, C1QTNF6, C1R, C1S, C1orf21, C3, C3AR1, C5AR1, C6orf89, C8orf82, CAAP1, CACNA1H, CAD, CADPS2, CALD1, CALML4, CALR, CAND1, CANT1, CANX, CAP1, CAPN10, CAPZB, CARD8, CARHSP1, CARMIL1, CASC3, CASK, CASKIN2, CASZ1, CAT, CAVIN1, CBR1, CBX4, CCDC112, CCDC14, CCDC186, CCDC22, CCDC51, CCDC59, CCDC69, CCDC71, CCDC80, CCDC85B, CCL25, CCN1, CCNA2, CCNB1, CCND1, CCND2, CCNF, CCNG2, CCNL1, CCNL2, CCNO, CCT2, CCT3, CCT4, CCT6A, CCT7, CD163, CD248, CD300A, CD48, CD93, CDA, CDADC1, CDC42BPB, CDC42EP1, CDC42EP4, CDC50A, CDCA5, CDH1, CDH11, CDH16, CDK12, CDK13, CDK2AP2, CDK5RAP3, CDKN2AIP, CEACAM5, CEACAM6, CEBPZ, CEMIP, CENPB, CENPF, CENPM, CENPU, CEP152, CEP170B, CEP68, CES3, CFAP97, CFB, CFI, CHAF1A, CHAMP1, CHCHD2, CHD1L, CHD3, CHD4, CHD8, CHEK2, CHGB, CHML, CHORDC1, CHPF, CHRDL2, CHRNA5, CHST15, CITED1, CIZ1, CKAP2, CKAP5, CLBA1, CLCN3, CLDN2, CLDN3, CLDN5, CLDND1, CLEC14A, CLIC1, CLIC3, CLINT1, CLIP2, CLK1, CLP1, CLPB, CLSTN1, CLSTN3, CLTC, CLU, CLUH, CMAS, CMTM4, CMTR2, CNDP2, CNNM2, CNNM4, CNOT1, CNOT2, COG7, COL10A1, COL12A1, COL15A1, COL17A1, COL18A1, COL1A1, COL1A2, COL4A1, COL4A2, COL5A1, COL6A1, COL6A2, COL6A3, COL8A1, COPG1, COPG2, COPS3, COPS6, CORO1B, COX10, CPD, CPNE1, CPQ, CPSF2, CPSF7, CPT2, CPTP, CPXM1, CPZ, CRACD, CREB3L1, CRELD2, CRNKL1, CRYBG2, CSF1R, CSNK1G3, CSNK2A3, CSPG4, CST1, CSTF1, CSTF2T, CTAGE1, CTBP1, CTCF, CTDSP2, CTHRC1, CTNNB1, CTNNBL1, CTNND1, CTSB, CTSC, CTSD, CTSL, CTTNBP2NL, CTU1, CUEDC2, CUL4A, CUL4B, CWC15, CXCR4, CXXC1, CXXC5, CYB5B, CYP2C9, CYSTM1, DAB2, DAB2IP, DAG1, DAP3, DAZAP1, DCAF12, DCAF6, DCAF8, DCN, DCPH1, DCPS, DDB1, DDIT3, DDOST, DDX10, DDX21, DDX28, DDX39A, DDX39B, DDX54, DDX55, DEAF1, DEDD, DEF8, DELE1, DENND2B, DENND5B, DEPTOR, DERL1, DES, DGCR2, DHCR7, DHRS2, DHX15, DHX57, DHX8, DIAPH1, DICER1, DIDO1, DKK3, DLC1, DLGAP5, DMTF1, DNAAF2, DNAJA1, DNAJB12, DNAJC14, DNAJC21, DNAJC22, DNAJC5, DND1, DNM2, DNMBP, DNMT1, DNTTIP2, DOLK, DOP1B, DPH1, DPH3, DPYSL3, DRC4, DROSHA, DSG2, DSG3, DSP, DTD1, DTX2, DTX3L, DUS1L, DUS3L, DUSP1, DUSP18, DUSP6, DYNC1H1, DYNLRB1, ECH1, ECPAS, ECSIT, EDEM2, EDF1, EEF1A1, EEF1D, EEF1G, EEF2, EFEMP1, EFEMP2, EHBP1L1, EHD2, EHD4, EHF, EI24, EIF2S2, EIF3A, EIF3H, EIF3L, EIF4A2, EIF4B, EIF4E2, EIF4G1, EIF4G2, EIF4G3, EIF5B, ELAC2, ELF2, ELF3, ELF4, ELK1, ELK4, ELMO3, ELOA, ELOVL5, EMC1, EMC4, EMD, EMILIN1, EML4, ENC1, ENGASE, ENPP5, ENSA, EP300, EPB41L2, EPHA1, EPHA2, EPHB2, EPHB3, EPPK1, EPS8L3, ERBB2, ERBB3, ERCC3, ERF, ERLIN1, ESCO1, ESRP1, ESRP2, ESRRA, ESYT1, ETS1, ETS2, EVPL, EXO1, EZH2, EZR, F11R, F13A1, F2RL2, FAHD1, FAM110B, FAM114A1, FAM120A, FAM135A, FAM53C, FAN1, FAR1, FARSA, FARSB, FASN, FASTK, FASTKD2, FAT1, FAU, FBL, FBLN1, FBN2, FBXL3, FBXL6, FBXO30, FBXO34, FBXO38, FBXO44, FCGBP, FCGR3A, FDPS, FEM1B, FEM1C, FERMT1, FFAR2, FGD5, FGF7, FGL2, FHDC1, FHL2, FIBIN, FIBP, FILIP1L, FKBP2, FKBP4, FKBP8, FKBP9, FKBPL, FLII, FLNA, FLNB, FLNC, FLT1, FMO5, FMR1, FN1, FN3KRP, FNDC1, FNDC3A, FNIP2, FOLR2, FOSL2, FOXA2, FOXF1, FOXH1, FOXP1, FOXP4, FPGS, FPR3, FRK, FTSJ3, FUBP1, FUNDC2, FXR1, FXYD3, FYN, G6PC1, GABRP, GADD45A, GALNT1, GALNT5, GANAB, GAPDH, GARRE1, GAS2L3, GASK1B, GATAD2A, GBF1, GBP1, GBP4, GCC1, GCNT3, GDE1, GEMIN4, GEMIN8, GIGYF2, GIMAP4, GIMAP7, GIT1, GJA1, GJA4, GJA5, GJB1, GJB4, GLA, GLMP, GLT8D1, GLUD1, GLUD2, GLUL, GMCL1, GNA13, GNLY, GNPTAB, GOLGA3, GOLGA5, GOLGB1, GOLM1, GOLPH3, GPAA1, GPBP1L1, GPD1L, GPD2, GPI, GPR35, GPR68, GPRC5B, GPRC5C, GPS2, GPX4, GRB7, GRIPAP1, GRWD1, GSE1, GSPT1, GSPT2, GSTP1, GTF2E1, GTF2IRD1, GTF3C1, GTF3C4, GTPBP4, GTSE1, GUCA2A, GUSB, GYG1, H1-0, H1-2, H3-3B, H3-5, HABP4, HACL2, HADH, HARS2, HAX1, HCFC1, HCLS1, HDGF, HDHD5, HDLBP, HECA, HECTD1, HEG1, HELZ, HENMT1, HEPH, HERC3, HERPUD2, HES6, HGS, HIF1A, HIRA, HIRIP3, HIVEP2, HJURP, HK2, HKDC1, HLA-B, HLA-DQB1, HLCS, HMGCR, HMGXB3, HNRNPA3, HNRNPAB, HNRNPF, HNRNPL, HNRNPM, HNRNPR, HNRNPU, HNRNPUL2, HOXA7, HP1BP3, HPCAL1, HPDL, HPRT1, HPS3, HS6ST2, HSD17B1, HSD17B11, HSD17B12, HSP90B1, HSPA5, HSPA8, HSPB1, HSPD1, HSPG2, HSPH1, HUWE1, HYI, HYOU1, ID2, IDH2, IDH3A, IDH3B, IDH3G, IER2, IFI16, IFI27, IFI30, IFI35, IFIH1, IFIT2, IFITM3, IFT172, IGBP1, IGF2R, IGFBP3, IGLL5, IGSF8, IKBKB, IL10RA, IL4I1, ILF3, IMMT, IMPDH2, INAFM1, INAVA, ING1, INHBA, INO80B, INPP4B, INPPL1, INSIG1, INTS1, INTS15, INTS7, IPO4, IPO5, IQGAP1, IQGAP2, IRAK1, IRF2, IRF2BPL, IRS1, ISLR, ITGA3, ITGA6, ITGB2, ITGB4, ITGB6, ITIH5, ITM2C, ITPR3, ITPRID2, IVNS1ABP, IWS1, JADE3, JAG1, JCAD, JKAMP, JMJD6, JRK, JRKL, JUN, JUP, KANK1, KANK2, KANSL1L, KAT6B, KCMF1, KCTD14, KCTD6, KDM3B, KDM5A, KDM5B, KEAP1, KHDRBS1, KHSRP, KIAA0232, KIAA1217, KIF11, KIF1C, KIF20A, KIF22, KIF4B, KIF5B, KLC3, KLC4, KLF10, KLF3, KLF6, KLHDC4, KLHL9, KLK6, KMT2A, KMT2C, KNL1, KNOP1, KPNA2, KPNB1, KRAS, KRI1, KRT19, KRT20, KRT23, KRTCAP2, KXD1, KYAT3, LAGE3, LAMA3, LAMA5, LAMB1, LAMB2, LAMB3, LAMC1, LAMC2, LAMP1, LARP1, LARS2, LATS1, LCK, LCN2, LCOR, LCP1, LDHB, LENG8, LGALS3, LGALS4, LGALS9, LIAT1, LILRB4, LIME1, LINS1, LLGL2, LMAN2, LMF2, LMNA, LMNB1, LMNB2, LMO7, LMTK2, LONP1, LPAR6, LRBA, LRFN4, LRIF1, LRIG3, LRP1, LRP10, LRRC1, LRRC32, LRRC41, LRRC47, LRRC57, LRRC59, LRRC8D, LRWD1, LSM14A, LSM4, LTA4H, LTBP1, LURAP1L, LUZP1, LYZ, MAB21L2, MACIR, MACO1, MADD, MAGEB2, MAGED1, MAGED2, MANEAL, MANSC1, MAOA, MAP1B, MAP2K1, MAP3K11, MAP3K15, MAP4, MARK2, MAST2, MAT2A, MAT2B, MAX, MBD2, MBD6, MBLAC2, MBNL1, MBOAT7, MBP, MCM2, MCM3, MCM4, MCM7, MCMBP, MDC1, MDFIC, MDN1, MECOM, MECP2, MED1, MED12, MED13, MED16, MED24, MELTF, MEP1A, MEPCE, METTL13, METTL14, METTL3, METTL6, MFSD6L, MGA, MGAT1, MGAT2, MIA, MIA3, MIB2, MICAL3, MINK1, MISP, MKI67, MKNK2, MLH3, MLST8, MMP1, MMP11, MMP2, MMP7, MMUT, MN1, MNDA, MNT, MOGS, MON1A, MORC2, MORC3, MOV10, MPC1, MPEG1, MPG, MRC2, MRPL18, MRPL24, MRPL27, MRPL3, MRPL37, MRPL4, MRPL40, MRPL44, MRPL58, MRPS21, MRPS24, MRPS26, MSANTD4, MSH6, MSL1, MSLN, MSMO1, MSMP, MSN, MSRB2, MST1, MST1R, MTCH1, MTF2, MTMR1, MTMR10, MTMR14, MTMR2, MTNAP1, MTPAP, MTRF1, MTRFR, MTTP, MTUS1, MUC1, MUC17, MUC2, MUC5B, MUL1, MVP, MX1, MXRA5, MYADM, MYBBP1A, MYBL2, MYC, MYH11, MYH14, MYH9, MYL12B, MYLK, MYO10, MYO18A, MYO19, MYO1D, MYO5B, MYO7B, N4BP2, NAA60, NAB1, NACA2, NAMPT, NANS, NAPRT, NAXE, NBAS, NBEAL2, NBR1, NCAPG, NCAPG2, NCBP1, NCK1, NCK2, NCOA2, NCOA6, NCOR1, NCSTN, NDC80, NDNF, NDUFA6, NDUFA9, NDUFAF1, NDUFB10, NDUFB7, NDUFB9, NDUFS1, NDUFS2, NDUFS3, NDUFV3, NECTIN1, NECTIN2, NECTIN3, NEDD4L, NEDD9, NELFA, NES, NEXN, NFATC3, NFE2L3, NFIA, NFIB, NFKBIB, NFX1, NHSL3, NIBAN2, NID2, NIPA1, NIPSNAP3A, NISCH, NKG7, NKRF, NKTR, NLK, NLRC5, NLRP2, NME2, NMI, NOAZFP, NOC2L, NOL10, NOL11, NOLC1, NONO, NOP14, NOP2, NOP56, NOTCH3, NPDC1, NPTN, NR1D2, NR2F1, NR3C2, NR4A1, NRDC, NRIP1, NRP1, NRP2, NSD1, NSD2, NSD3, NSL1, NSMCE3, NSRP1, NSUN2, NUBP2, NUCB1, NUDC, NUDCD1, NUDT7, NUFIP2, NUMA1, NUP188, NUP62, NUP85, OAS1, OAZ2, OBI1, ODC1, OLFM4, OLFML2B, OMA1, ORC4, OS9, OSBPL10, OSM, OTUD5, OXCT1, OXSM, P2RY11, P4HA2, P4HB, PABIR1, PABPC1, PABPC1L, PABPC3, PAFAH1B1, PAFAH1B2, PAG1, PAK2, PALB2, PAPOLB, PAPSS1, PAQR4, PAQR7, PARD3, PARK7, PARP10, PARP16, PARP2, PARP4, PARP9, PARS2, PATJ, PATZ1, PBK, PBXIP1, PCBP1, PCDH1, PCDH17, PCDHB14, PCDHB2, PCDHGA10, PCDHGC3, PCED1A, PCF11, PCGF5, PCID2, PCK2, PCM1, PCNX4, PCOLCE, PCYOX1, PDCD11, PDCD2, PDCL, PDE4B, PDLIM1, PDLIM2, PDP1, PDS5A, PELP1, PET117, PEX11B, PFKL, PFKP, PGAP2, PGAP4, PGAP6, PGBD2, PGD, PGK2, PGP, PGRMC1, PHB2, PHF21A, PHGDH, PHLDB1, PIEZO1, PIGC, PIGG, PIGR, PIK3CA, PIK3R1, PIK3R2, PIKFYVE, PIM2, PINX1, PIP4K2C, PITHD1, PITPNC1, PITX1, PKD1, PKIA, PKP2, PKP3, PKP4, PLAGL1, PLCB3, PLCD3, PLCG1, PLEC, PLEKHA5, PLEKHA6, PLEKHO1, PLEKHO2, PLIN3, PLK1, PLK4, PLOD1, PLOD3, PLP2, PLPP5, PLTP, PLXNA1, PLXNA3, PLXNB2, PML, PMM2, PMPCA, PMPCB, PNO1, PNP, PNPLA2, PODXL2, POF1B, POGK, POGZ, POLA1, POLD2, POLR1B, POLR1D, POLR1G, POLR2A, POLRMT, POMGNT1, PON2, POSTN, PPFIBP2, PPIG, PPL, PPP1R14D, PPP1R15A, PPP1R15B, PPP1R3B, PPP1R7, PPP1R9B, PPP2R2A, PPP2R2D, PPRC1, PRDM1, PRDM2, PRDX1, PRDX5, PREP, PRF1, PRICKLE3, PRKAG1, PRKDC, PRMT1, PRMT2IP, PRP4K, PRPF19, PRPF39, PRPF8, PRPS1L1, PRPS2, PRPSAP2, PRR14, PRR14L, PRSS1, PRSS12, PRSS22, PRSS23, PRSS3, PRSS8, PRUNE2, PRXL2B, PSD3, PSENEN, PSMA6, PSMB4, PSMC4, PSMD1, PSMD14, PSMD2, PSMD3, PSMD6, PSMD8, PSMF1, PSPC1, PTBP1, PTGES2, PTGFRN, PTGS2, PTOV1, PTPN23, PTPRC, PTPRCAP, PTPRF, PTPRK, PTX3, PUDP, PUM3, PXDN, PXN, PYCR1, PYCR2, QRSL1, QSER1, QSOX1, RAB1A, RAB32, RAB6D, RABGGTB, RAD17, RAD23B, RAD54L, RAD54L2, RAI1, RALA, RALBP1, RAMP3, RAN, RANBP2, RANBP6, RAP1GAP, RAP2A, RAP2B, RAPH1, RARRES1, RAVER1, RBBP4, RBBP7, RBCK1, RBFA, RBM12, RBM14, RBM14-RBM4, RBM15, RBM26, RBM47, RBMX, RBMX2, RCAN3, RCC1, RCN1, RCN3, RDH13, RDX, REEP6, REG1B, REPIN1, REPS1, RESF1, REST, REV1, REX1BD, REXO1, RFC1, RFC3, RFTN1, RFX5, RFX7, RGS3, RHBDD2, RHOA, RHOT2, RIC1, RIC8A, RIN1, RIN2, RIOK3, RIPK2, RITA1, RLF, RMI2, RNASEH2A, RNASEK, RNASET2, RNF10, RNF103, RNF111, RNF115, RNF135, RNF170, RNF2, RNF20, RNF216, RNF31, RNF34, RNF43, RNF6, RNF8, ROBO1, ROBO4, ROMO1, RORA, RPL11, RPL13, RPL14, RPL23, RPL27, RPL30, RPL34, RPL4, RPL7A, RPN1, RPP38, RPRD2, RPS10, RPS15, RPS18, RPS19BP1, RPS2, RPS24, RPS3A, RPS6, RPUSD1, RRAGA, RRAS, RREB1, RSF1, RTEL1, RTN4IP1, RUVBL2, S100A6, S1PR1, S1PR3, SAC3D1, SACK1B, SACK1G, SAE1, SAMD1, SAR1A, SART1, SART3, SBF1, SBNO2, SCAF1, SCAF11, SCAF4, SCARB1, SCARB2, SCARF1, SCD, SCG2, SCO2, SCRIB, SCYL1, SCYL3, SDC2, SDC3, SDHA, SDHB, SDR39U1, SEC11A, SEC16A, SEC24B, SEC24C, SEC61A1, SECISBP2L, SEL1L3, SELPLG, SEMA3B, SEMA4B, SERF2, SERPINB1, SERPINB5, SERPINB9, SERPINE2, SERPINH1, SETD1A, SETD2, SETD3, SETD5, SF1, SF3A3, SF3B2, SF3B3, SFN, SFPQ, SFRP2, SFRP4, SGCE, SGO2, SGSH, SGSM2, SGSM3, SH2B1, SH2D2A, SH2D3A, SH3BP4, SH3BP5L, SH3D19, SH3KBP1, SHOC2, SHROOM3, SIGIRR, SIGMAR1, SIK3, SIN3A, SIRT7, SKIC2, SKIC3, SLAIN2, SLC12A7, SLC16A3, SLC19A1, SLC1A4, SLC1A5, SLC20A1, SLC20A2, SLC25A28, SLC25A32, SLC25A5, SLC26A3, SLC27A2, SLC27A4, SLC27A5, SLC2A3, SLC2A8, SLC35C1, SLC38A10, SLC39A1, SLC39A7, SLC3A2, SLC52A2, SLC52A3, SLC61A1, SLC71A1, SLC9A2, SLCO1B3, SLFN5, SLK, SMARCA2, SMARCC1, SMARCD2, SMC2, SMC3, SMC6, SMG1, SMG5, SMG7, SMG8, SMPDL3A, SMYD3, SNAI2, SND1, SNRNP200, SNW1, SOCS3, SOCS6, SOD2, SON, SORL1, SOWAHB, SP2, SPARC, SPART, SPATA20, SPATS2L, SPEN, SPG7, SPICE1, SPP1, SPRY1, SPRY2, SPTAN1, SPTBN1, SPTLC1, SPTLC2, SPTSSB, SRCAP, SREBF1, SREBF2, SRFBP1, SRGN, SRMS, SRRM1, SRRM2, SRRT, SRSF5, SRSF6, SRSF7, SSBP1, SSR3, SSRP1, SST, SSU72, ST14, ST20-MTHFS, STAG2, STARD4, STAT2, STEAP1, STEAP2, STEAP3, STIL, STIP1, STK4, STOML2, STS, STUB1, SUGP2, SULF1, SUMF2, SUPT16H, SURF6, SUSD1, SYBU, SYDE1, SYK, SYMPK, SYNDIG1, SYNE2, SYNM, SYNPO2, SYTL2, TAB2, TACC2, TADA3, TAF1, TAF10, TAF1C, TAF1L, TAF6, TAF6L, TAF7, TAGLN, TAGLN2, TANK, TASOR, TASOR2, TATDN2, TAX1BP1, TBC1D10A, TBC1D25, TBCCD1, TBL1XR1, TBL2, TCEA1, TCEAL9, TCF12, TCF20, TCF25, TCF3, TCF7L2, TCP1, TECR, TEDC1, TEDC2, TELO2, TENM3, TENT4B, TEPSIN, TEX10, TEX2, TFB2M, TFDP1, TFG, TGFBI, TGIF1, TGOLN2, THADA, THAP11, THAP7, THBS1, THBS2, THNSL1, THOC2, THRA, TICAM1, TIE1, TIMM44, TIMP3, TINF2, TIPARP, TJP1, TKT, TLN1, TM4SF20, TM9SF3, TMCO1, TMED10, TMED3, TMED5, TMEM102, TMEM139, TMEM164, TMEM184B, TMEM186, TMEM203, TMEM204, TMEM205, TMEM245, TMEM250, TMEM267, TMEM45B, TMEM52, TMEM62, TMEM63A, TMEM92, TMEM94, TMEM97, TMF1, TMPO, TMPRSS2, TMSB10, TNC, TNFRSF11A, TNFRSF21, TNIK, TNK1, TNRC18, TNS1, TOB2, TONSL, TP53, TP53BP1, TPI1, TPR, TRADD, TRAPPC5, TRAPPC8, TRIB2, TRIL, TRIM16, TRIM25, TRIM28, TRIM31, TRIM35, TRIM41, TRIM56, TRIM7, TRIM72, TRIOBP, TRIP11, TRIP12, TRMT10A, TRMT5, TRMT61A, TRPM4, TRRAP, TSG101, TSPAN17, TSPAN8, TSR1, TSR3, TTC7A, TTLL12, TUBA1C, TUBB4B, TUBGCP3, TULP4, TUT7, TWF2, TXNDC11, TYMP, TYRO3, U2AF1, UACA, UBA2, UBAP2, UBAP2L, UBE2E1, UBE2N, UBE2NL, UBE3A, UBL4A, UBN1, UBQLN2, UBR5, UBTD1, UBXN10, UBXN4, UFC1, UFL1, UGT2A3, UGT2B7, UGT8, UHMK1, UNC45A, UPF1, UPF2, UPF3B, UQCC3, UQCC5, UQCRC1, UQCRC2, UQCRH, URGCP, URI1, USF2, USF3, USP1, USP10, USP19, USP27X, USP54, USP6NL, USP9X, UTP14A, UTP3, UVRAG, UXS1, VASN, VAT1, VCAM1, VCAN, VDAC2, VDR, VHL, VIM, VKORC1L1, VPS16, VPS29, VPS35L, VPS51, VPS9D1, VRK2, WAC, WARS2, WBP1, WBP11, WDR33, WDR55, WDR6, WDR73, WDR76, WDR77, WDR82, WDR89, WDR90, WEE1, WNK1, WRNIP1, WTAP, XAB2, XK, XPO1, XRCC5, XYLT2, YDJC, YIF1A, YJU2, YTHDC1, YTHDF1, YWHAG, YWHAQ, ZBTB1, ZBTB33, ZBTB38, ZBTB4, ZBTB7C, ZC3H13, ZC3H4, ZC3H7B, ZCCHC2, ZCCHC9, ZDBF2, ZDHHC12, ZDHHC3, ZDHHC5, ZDHHC6, ZDHHC7, ZDHHC8, ZFAT, ZFP36, ZFP36L1, ZFP64, ZFX, ZHX1, ZIC2, ZKSCAN5, ZMIZ2, ZMYM1, ZMYND11, ZNF121, ZNF133, ZNF134, ZNF14, ZNF142, ZNF184, ZNF207, ZNF219, ZNF22, ZNF232, ZNF239, ZNF24, ZNF26, ZNF267, ZNF274, ZNF275, ZNF276, ZNF292, ZNF3, ZNF317, ZNF318, ZNF320, ZNF329, ZNF337, ZNF33A, ZNF33B, ZNF394, ZNF432, ZNF440, ZNF443, ZNF462, ZNF507, ZNF518B, ZNF524, ZNF551, ZNF559, ZNF561, ZNF564, ZNF574, ZNF598, ZNF600, ZNF609, ZNF621, ZNF623, ZNF627, ZNF646, ZNF670, ZNF7, ZNF710, ZNF711, ZNF721, ZNF765, ZNF768, ZNF816-ZNF321P, ZNF823, ZNF83, ZNF830, ZNFX1, ZNHIT1, ZRSR2, ZSCAN25, ZSWIM6, ZXDC, ZYX, ZZEF1, ZZZ3
Column: Table_1.XLSX-Table_S7-Unnamed_8

Genes (50): ALG11, ARSD, ATRX, C1GALT1C1, CD14, CDK16, CLDN7, CYB5A, DNAJB1, DSG2, EBP, EPB41L2, ETS2, FTL, FUT3, G6PD, GPC4, GTF3A, HCFC1, HUWE1, IRAK1, LUM, MAGED1, MAGED2, MAOA, MGA, MYO5B, NQO1, NUSAP1, OXA1L, PJA1, PROCR, RCN1, RPA1, RPS14, RPS4X, SERPINA1, SLC25A43, SLC52A2, SPP1, TAF7, TBC1D25, TGIF1, TIMM17B, TMEM187, UBA1, USP11, UTP14C, VCF2, XRCC6
Column: Table_1.XLSX-Table_S8-Table_S8_Somatic_ASE_genes; Table_1.XLSX-Table_S9-Table_S9_Gene_expression_of_somatic_ASE_genes_in_tumor_and_normal_samples

Paper: PMC6277598
